Paper: PMC9046596
Gene lists read by software from the paper's tables and supplementary files (Rummagene). Names were converted to human gene symbols, whatever the organism studied; row order is not kept.

Column: fendo-13-839865.nxml--Gene
Caption: MNC ( Figure 4C ). Details of the five hub genes are shown in **Table 1**  Five hub genes screened by three algorithms of cytoHubbaITGB2PTPRCTLR4ITGAMCSF1R
Genes (5): ITGAM, ITGB2, PTPRC, CSF1R, TLR4
